Paper: PMC6831193 (part 2 of 2)
Gene lists read by software from the paper's tables and supplementary files (Rummagene). Names were converted to human gene symbols, whatever the organism studied; row order is not kept.

Column: Supplementary_Data3.xlsx-WGCNA_for_bulk-Unnamed_14
Caption: irradiation doses of 0, 2, 6, 12, 18, 24 and 30 Gy were conducted (**Table SI**)
Genes (2080): A2M, AASS, ABCA1, ABCA13, ABCA5, ABCA7, ABCC3, ABCC4, ABCG1, ABCG2, ABI3BP, ABLIM2, ABR, ABTB1, ACADSB, ACADVL, ACAP2, ACBD7, ACCS, ACE, ACOT4, ACOT7, ACOT9, ACP7, ACSF2, ACSL6, ACSS1, ACTBL2, ACTC1, ACTL8, ACTR5, ACTR6, ACVR2B, ADAM22, ADAM28, ADAM33, ADAM8, ADAM9, ADAMTS14, ADAMTS15, ADAMTSL2, ADAMTSL3, ADAR, ADCY1, ADD2, ADD3, ADGRA1, ADGRE2, ADGRE5, ADGRF1, ADGRF4, ADGRG1, ADGRG5, ADGRG6, ADM2, ADORA2B, ADRB1, ADRB2, ADTRP, AEBP1, AEN, AFF3, AFF4, AGAP4, AGAP6, AGAP9, AGL, AGO1, AGPS, AGR2, AHR, AIF1L, AK5, AK9, AKAP11, AKAP12, AKAP6, AKR1C3, ALAD, ALDH1A2, ALDH1A3, ALDH3A1, ALDOA, ALOX5, ALPG, ALPK2, ALPP, ALS2CL, AMD1, AMDHD1, AMIGO2, AMT, ANK2, ANK3, ANKEF1, ANKIB1, ANKRD1, ANKRD10, ANKRD13A, ANKRD13D, ANKRD33B, ANKRD36, ANKRD36C, ANKRD50, ANO2, ANO9, ANOS1, ANP32E, ANPEP, ANXA1, ANXA3, ANXA6, ANXA9, AP1S3, AP5Z1, APBA1, APCDD1, APCDD1L, APH1B, APMAP, APOBEC3B, APOBEC3H, APOE, APRT, AQP3, ARC, AREG, ARF4, ARHGAP24, ARHGAP29, ARHGAP35, ARHGAP40, ARHGAP42, ARHGAP5, ARHGDIA, ARHGDIB, ARHGEF12, ARHGEF37, ARHGEF6, ARHGEF9, ARID1B, ARID5B, ARK2C, ARL14, ARL4D, ARMH1, ARNT, ARNT2, ARPIN, ARRDC3, ARRDC4, ARSA, ARSJ, ASAP1, ASH1L, ASIC3, ASNS, ASPNAT, ASS1, ASXL2, ATAD3A, ATAD3B, ATE1, ATF3, ATG9B, ATIC, ATOSB, ATP11A, ATP1B2, ATP2A3, ATP2B4, ATP6AP2, ATP7A, ATP8A1, ATP8A2, ATP8B2, ATP8B3, ATP9A, AURKAIP1, AVPI1, AXIN2, AXL, B3GALT6, B3GNT3, B4GALNT4, B4GALT4, BAMBI, BATF2, BATF3, BAZ1A, BBC3, BBLN, BCL3, BCL9, BDNF, BEND3, BEX4, BFSP1, BHLHE40, BIRC3, BLVRB, BMAL2, BMF, BMP4, BMP6, BMP7, BMPR2, BOLA3, BRMS1L, BRPF3, BTBD9, BTC, BTG2, BTN3A1, BTN3A3, BYSL, BZW2, C1QL1, C1QL4, C1R, C1orf115, C1orf53, C20orf96, C22orf42, C2CD4C, C2orf92, C3, C3orf70, C4A, C4B, C4BPB, C6orf141, C6orf15, C7orf57, C8orf33, CA13, CA2, CA9, CAB39L, CACNA1G, CACNB1, CACNG4, CACNG6, CACUL1, CADM1, CADM4, CALB1, CALCOCO1, CALML6, CAMK2B, CAMK2N1, CAMSAP2, CAP2, CAPN5, CAPZA2, CASP1, CASTOR2, CAV1, CAV2, CBFB, CBLN1, CBS, CCDC14, CCDC148, CCDC149, CCDC167, CCDC6, CCDC74B, CCDC85B, CCDC86, CCDC9B, CCN1, CCN2, CCNA1, CCNB3, CCND2, CCND3, CCNL1, CCNL2, CCNYL1, CCRL2, CCSER1, CCT2, CCT6A, CCT7, CCT8, CD22, CD24, CD44, CD55, CD63, CD74, CD81, CD82, CD9, CD99, CDA, CDC42EP1, CDCA7, CDH1, CDH18, CDH2, CDH24, CDH3, CDH4, CDH5, CDH8, CDIN1, CDK11A, CDK12, CDK5RAP3, CDK6, CDKL5, CDKN1A, CDON, CDSN, CDYL2, CEACAM1, CEBPD, CECR2, CELF2, CELSR2, CEMIP2, CERKL, CERS5, CFAP298, CFAP299, CFAP44, CFAP74, CFAP97, CFB, CFH, CGAS, CGB7, CHCHD10, CHD7, CHML, CHN1, CHODL, CHORDC1, CHRNA7, CHST1, CHST2, CHST3, CHST6, CHST7, CHST8, CHSY1, CIART, CILP2, CIMAP3, CITED2, CITED4, CKAP4, CLCN5, CLCN7, CLCNKB, CLDN1, CLDN23, CLDN3, CLDN4, CLGN, CLIC3, CLN3, CLSTN3, CLUL1, CLYBL, CMKLR2, CMPK1, CNOT6, CNTNAP1, CNTNAP2, COA7, COBLL1, COL13A1, COL16A1, COL17A1, COL1A2, COL20A1, COL23A1, COL26A1, COL27A1, COL4A5, COL4A6, COL5A1, COL5A2, COL6A1, COL6A2, COL7A1, COLGALT2, COMTD1, COPZ2, COTL1, COX5A, CPA4, CPD, CPE, CPNE5, CPNE7, CPZ, CRACDL, CREB3L1, CREBBP, CREBRF, CRELD1, CRIM1, CRIP1, CRIP2, CRISP3, CRYBG2, CRYL1, CRYM, CSF1R, CSGALNACT1, CSRNP3, CSRP2, CST6, CTDSPL2, CTH, CTNNAL1, CTPS1, CTRB2, CTSD, CTSK, CTSL, CTSV, CTU1, CUL9, CXCL1, CXCL14, CXCL2, CXCL8, CXXC5, CYBRD1, CYFIP2, CYP11A1, CYP1A1, CYP1B1, CYP24A1, CYP26A1, CYP27A1, CYP2W1, CYP4F11, CYP4F3, CYP7B1, CYRIB, DAAM2, DAB2, DAG1, DAPL1, DAPP1, DAW1, DCTPP1, DDIT4, DDRGK1, DDX18, DDX21, DDX39A, DDX51, DDX54, DDX56, DDX60, DEPP1, DEPTOR, DESI1, DHRS1, DHRS2, DHRS3, DHRS9, DHX37, DIAPH3, DICER1, DIO2, DIPK2A, DKC1, DLG2, DLX1, DNAAF11, DNAH5, DNAI4, DNAI7, DNAJA1, DNAJB14, DNAJC22, DNAJC6, DNASE2, DNER, DNTTIP2, DOCK11, DOCK6, DPH2, DPY19L3, DPYSL3, DRAP1, DRC3, DSG2, DSG3, DTL, DTWD2, DTX1, DUSP1, DUSP19, DUSP2, DUSP23, DUSP4, DUSP5, DUSP6, DUSP8, DYDC2, DYNC1H1, DYNLT2, DYRK1B, DZIP1, EBI3, EBNA1BP2, ECE1, ECHDC2, ECM1, ECPAS, EDA, EDIL3, EDN2, EEA1, EEIG2, EFCAB13, EFEMP1, EFHC1, EFHC2, EFNA1, EFNB2, EFNB3, EFR3B, EGF, EGR1, EGR2, EGR4, EHF, EHHADH, EIF2S3, EIF3C, EIF3I, EIF4A1, EIF4EBP1, EIF4EBP2, EIF5, EIF5A, ELAVL2, ELN, ELOVL3, ELOVL7, ELP2, EMID1, EML1, EMP1, EMP3, EMX2, ENDOD1, ENHO, ENOPH1, ENOX1, ENOX2, ENPP5, ENTPD8, EP300, EPB41, EPB41L4A, EPG5, EPGN, EPHA10, EPHA2, EPHA8, EPHX2, EPPK1, EPRS1, EPS8, ERC1, ERCC6L2, EREG, ERICH2, ERLIN2, ERMARD, ERP27, ERP29, ESAM, ESF1, ESYT3, ETS1, ETV1, EVPLL, EXO1, EXOC5, EXOC6B, EXOG, EXT2, EXTL1, EXTL2, EZH1, EZR, F3, FABP3, FABP5, FADD, FADS3, FAM111B, FAM149A, FAM168A, FAM174B, FAM219A, FAM43A, FAM43B, FAM78A, FANCD2, FAP, FAR1, FARSA, FARSB, FASTKD1, FAXDC2, FBLN1, FBLN2, FBLN7, FBXL17, FBXO2, FBXO21, FBXO25, FBXO28, FBXO32, FBXO43, FBXW10B, FCGRT, FCMR, FCSK, FDXR, FECH, FERMT3, FGD3, FGF18, FGFBP1, FGFR2, FHDC1, FHIP2B, FHIT, FHL1, FHL2, FHOD1, FJX1, FKTN, FLNB, FLNC, FLRT3, FLT4, FMN1, FMO4, FN1, FNDC3A, FNDC3B, FNDC4, FOLR1, FOS, FOSB, FOSL1, FOXC1, FOXL2, FOXN3, FOXO4, FOXO6, FOXP1, FOXP2, FOXQ1, FREM2, FRK, FRMD4B, FRMD6, FRY, FSIP2, FST, FSTL1, FSTL3, FUT2, FUT3, FUT8, FXYD1, FXYD3, FXYD6, FYB1, FYN, FZD6, FZD7, GABARAPL1, GABBR1, GABRA3, GABRD, GABRE, GABRQ, GADD45A, GAL, GALC, GALM, GALNT1, GALNT12, GALNT5, GALNT7, GAR1, GARIN1A, GAS7, GASK1B, GATD3, GBA1, GBP1, GBP2, GBP3, GCLM, GCNT1, GCNT4, GCSH, GDA, GDAP1, GDE1, GDF15, GDF5, GDPD1, GEMIN5, GFRA1, GGA1, GGT1, GGT5, GHR, GHRHR, GJA5, GJB2, GK5, GLRX2, GLRX3, GLT8D2, GM2A, GMFG, GNB4, GNG7, GNRH1, GNS, GOLGA6L10, GOLGA6L4, GOLGA8A, GOLGA8B, GOLGA8Q, GPATCH4, GPC2, GPC3, GPC4, GPD1, GPD1L, GPHRB, GPNMB, GPR156, GPR176, GPR87, GPRC5C, GPRIN2, GRAMD1C, GRB7, GRHL2, GRIP1, GRK3, GRN, GSDMB, GSDMC, GSDME, GSTA4, GTF2I, GTF2IRD2B, GTF3A, GTF3C4, GTF3C6, GULP1, H1-10, H1-4, H2AC13, H2AC6, H2AX, H2BC12, H2BC13, H2BC15, H2BC18, H2BC21, H2BC5, H3C1, H4C8, H6PD, HAPLN3, HBEGF, HBS1L, HCAR2, HCK, HCN4, HDAC11, HDAC9, HDGF, HEG1, HELZ, HERC6, HES1, HES4, HFM1, HGH1, HHIPL1, HHIPL2, HIP1R, HIPK2, HIVEP1, HK2, HMCN1, HMGA1, HMGA2, HMGCS1, HMOX1, HMX1, HNRNPAB, HNRNPDL, HOOK1, HOXA13, HPD, HPDL, HPN, HRH1, HRH2, HS3ST6, HS6ST2, HSP90AA1, HSPA1A, HSPA1B, HSPA8, HSPB1, HSPB8, HSPBP1, HSPD1, HSPH1, HTRA1, HYAL1, ID3, IDE, IDH1, IDNK, IER2, IER3, IER5L, IFFO1, IFI16, IFI27, IFI6, IFNGR1, IFRD1, IFRD2, IGDCC3, IGF1R, IGF2, IGFBP2, IGFBP3, IGIP, IGSF3, IGSF8, IGSF9B, IKBKB, IKBKE, IL10RA, IL11, IL11RA, IL1R2, IL23A, IL31RA, IL32, IL36R, IL4R, IL6, IL6ST, IL7R, IMMP2L, IMP4, IMPACT, ING4, INHBA, INHBB, INPP4B, INPPL1, INSIG1, INSR, INSYN1, INTS6L, IQGAP3, IRAK1, IRF2BP2, IRS1, IRS2, IRX4, ISG20, ISM2, ITGA2, ITGA3, ITGA4, ITGAV, ITGAX, ITGB2, ITGB4, ITGB6, ITGB8, ITGBL1, ITM2C, ITPA, ITPK1, ITPRIP, IVL, JADE2, JAG1, JAGN1, JCAD, JUN, JUNB, KANK4, KCNB1, KCNG1, KCNH1, KCNMB4, KCNN1, KCNN3, KCNN4, KCNQ5, KCNS1, KCTD1, KDM1B, KDM3A, KDM6B, KHDC4, KIAA0408, KICS2, KIF12, KIF13B, KIF21B, KIF26A, KIF3C, KIF5C, KIF6, KIFC2, KIFC3, KIRREL1, KITLG, KIZ, KLF2, KLF4, KLF6, KLF7, KLHDC7A, KLHDC7B, KLHDC9, KLHL11, KLHL13, KLHL24, KLHL25, KLHL3, KLHL5, KLK10, KNDC1, KNTC1, KPNA3, KPNA5, KRABD3, KRT13, KRT15, KRT16, KRT17, KRT19, KRT23, KRT4, KRT5, KRT6A, KRT7, KRT80, KRT81, KRTDAP, KYNU, LAD1, LAMA1, LAMA2, LAMA3, LAMA4, LAMB1, LAMB3, LAMC2, LAMC3, LAMP3, LANCL2, LAPTM4A, LARGE2, LARS2, LAT, LAT2, LBH, LCN2, LDAH, LDHA, LDLR, LDLRAD4, LEF1, LENG8, LFNG, LGALS3BP, LGALS7B, LGR6, LHX1, LIF, LIFR, LIMA1, LIPE, LIPG, LIPH, LMBR1L, LMBRD1, LMBRD2, LMO7, LMOD1, LMX1B, LNPK, LOXL2, LOXL4, LPCAT1, LPP, LPXN, LRIG2, LRP1, LRP4, LRRC37A3, LRRC4B, LRRC59, LRRCC1, LRRIQ3, LSP1, LSS, LTB, LTBP1, LTBP2, LY6E, LY6G5C, LYAR, LYPD3, LYPD6B, LYPLA1, LYRM9, LZTS1, MAB21L3, MAB21L4, MACC1, MAFF, MAGI1, MAGIX, MAGOHB, MALL, MAN2A1, MAN2B2, MANBA, MANF, MAOA, MAOB, MAP10, MAP1A, MAP1B, MAP1LC3B, MAP2, MAP2K6, MAP3K1, MAP3K2, MAP4K1, MAPK10, MAPK15, MAPK4, MAPKBP1, MARCKS, MARS2, MARVELD3, MB, MBNL1, MBNL3, MCAM, MCC, MCM10, MCTS1, MDFIC, MED10, MEGF6, MEGF8, MEIS2, MET, METTL26, METTL27, MEX3D, MFAP5, MFGE8, MFSD2A, MGA, MGAT3, MGLL, MGST3, MIB2, MICAL2, MID2, MIER1, MIF, MILR1, MIMS2, MINPP1, MIPOL1, MISP, MITF, MIX23, MLKL, MMP1, MMP13, MMP14, MMP15, MMP7, MN1, MND1, MOSPD3, MOXD1, MPP1, MRC2, MRM1, MRPL1, MRPL12, MRPL15, MRPL21, MRPL24, MRPL3, MRPL41, MRPS15, MRPS26, MRPS9, MRTFB, MSRB2, MST1R, MT1E, MT2A, MTCL2, MTFR2, MTHFR, MTMR2, MTPN, MTURN, MVB12A, MX2, MXD4, MYBBP1A, MYBL1, MYC, MYCL, MYEOV, MYL11, MYL7, MYLIP, MYLK, MYO15A, MYO1B, MYO1F, MYO7A, MYOF, MYORG, MYOZ1, MYPN, N4BP2, NAA15, NAALADL1, NABP1, NAPEPLD, NAT10, NATD1, NAV2, NAV3, NBEA, NBN, NBPF8, NBPF9, NCEH1, NCOA2, NCR3LG1, NDOR1, NDRG1, NDST1, NDUFA6, NDUFAB1, NDUFAF2, NDUFAF8, NDUFB10, NDUFB9, NDUFS6, NEDD9, NELL2, NEO1, NEU4, NEURL1B, NEURL3, NEXN, NFASC, NFATC2, NFATC4, NFE2L3, NFIA, NGFR, NHEJ1, NIBAN1, NIBAN2, NICOL1, NINL, NKD1, NLE1, NLRC5, NLRP1, NLRX1, NME2, NMNAT3, NNMT, NOB1, NOC3L, NOL6, NOL9, NOLC1, NOMO2, NOP14, NOP2, NOP56, NOP58, NOTUM, NOVA2, NOXA1, NPAS1, NPAS3, NPC1, NPC2, NPIPB15, NPIPB4, NPIPB5, NPIPB8, NPL, NPM3, NPR1, NPR2, NPTXR, NR3C1, NR3C2, NR4A1, NR5A2, NRARP, NRCAM, NRG1, NRIP1, NRP1, NSD1, NSUN2, NT5E, NTN1, NTSR1, NUAK1, NUDC, NXPH4, NYNRIN, OAS3, OASL, ODAD2, ODC1, OFD1, OGDHL, OLFML2A, OLFML3, OLR1, ONECUT1, OPRL1, ORC1, ORC5, OS9, OSBPL10, OSBPL3, OSBPL5, OSBPL8, OTOG, OTUD6B, OTUD7A, OXCT1, OXER1, P2RY2, P3H1, P4HA1, PA2G4, PABPC1L, PACC1, PACSIN1, PACSIN3, PADI1, PADI4, PAICS, PAIP2B, PAK1IP1, PAK2, PALM2AKAP2, PALM3, PANK3, PAPSS2, PAQR8, PARM1, PBX1, PBX4, PBXIP1, PCDH1, PCDH7, PCMTD1, PCNX1, PCP4L1, PCSK1N, PCSK6, PCSK9, PCYOX1, PCYOX1L, PDCD4, PDCD5, PDCL3, PDE2A, PDE4C, PDE4D, PDE6B, PDGFD, PDGFRB, PDIA2, PDIA5, PDK4, PDLIM3, PDPR, PDX1, PDZD8, PER3, PES1, PEX11A, PFAS, PFDN4, PFN1, PGGHG, PHF14, PHGDH, PHKA2, PHLDA1, PHLDA2, PHLDB1, PHLDB2, PHOSPHO1, PI3, PIEZO2, PIF1, PIGN, PIGZ, PIK3AP1, PIKFYVE, PIM1, PINX1, PIP5KL1, PIR, PKD1L2, PKDCC, PKIA, PKIB, PLA2G4C, PLAT, PLAU, PLAUR, PLB1, PLCB1, PLCD4, PLD3, PLEC, PLEKHA2, PLEKHG2, PLEKHG6, PLEKHH2, PLK2, PLK3, PLP2, PLSCR4, PLXNB1, PMEL, PNISR, PNPT1, PNRC1, PODXL, POGK, POGLUT2, POGLUT3, POLA1, POLI, POLR1A, POLR1B, POLR1E, POLR2A, POMP, POP1, POT1, POU6F1, PPA2, PPARA, PPARG, PPDPF, PPFIA4, PPIL3, PPM1H, PPM1L, PPP1R14B, PPP1R15A, PPP1R1A, PPP1R1C, PPP2R3A, PPP2R3B, PPP2R5A, PPP2R5E, PPP3CA, PPP4R1, PPRC1, PPTC7, PRDM11, PRDM6, PRDX4, PRDX5, PRELID1, PRELID3A, PRKAR1A, PRKAR2A, PRKCG, PRKCSH, PRKD1, PRLR, PRMT5, PROCA1, PRODH, PROS1, PRR16, PRRT3, PRSS22, PRSS23, PRSS50, PRSS8, PSAT1, PSCA, PSG5, PSG8, PSG9, PSMB2, PSMB3, PSMB6, PSMB7, PSMC4, PSMD6, PTCH1, PTGDS, PTGER1, PTGER4, PTGES, PTGFRN, PTGS1, PTH1R, PTHLH, PTK7, PTP4A1, PTPN14, PTPN20, PTPRG, PTPRH, PTPRS, PTPRU, PUM3, PUS7L, PVR, PWWP2B, PXDN, PXK, PYGL, PYROXD2, QPCT, QPRT, QSER1, QTMAN, QTRT1, QTRT2, R3HDM1, RAB11FIP3, RAB3B, RAB5IF, RABAC1, RAC3, RAET1L, RAI14, RALGAPA2, RALGPS1, RAN, RAP1B, RAP1GDS1, RASAL2, RASD1, RASD2, RASGRF1, RASGRP3, RASL11A, RASL12, RASSF1, RASSF2, RASSF4, RASSF6, RASSF8, RBBP8NL, RBM3, RBM43, RBM47, RBP1, RCAN2, RCL1, RCN3, REEP1, REEP2, RELB, RELCH, RET, RETREG1, RFC3, RFLNB, RGL1, RGS16, RGS2, RGS9, RHBDF1, RHEX, RHOBTB3, RHOD, RHOU, RHOV, RHPN1, RHPN2, RIF1, RIMS3, RINL, RINT1, RIOK3, RIPOR1, RMI1, RNASE4, RNASEL, RND2, RND3, RNF122, RNF128, RNF144B, RNF149, RNF150, RNF2, RNF225, ROCK2, ROPN1B, ROPN1L, RPF2, RPL13, RPL14, RPL22L1, RPL35, RPL7L1, RPN2, RPP40, RPS26, RPS6KA4, RRAGB, RRAGD, RREB1, RRP12, RRP9, RRS1, RTCA, RUVBL2, RXRA, S100A11, S100A14, S100A2, S100A4, S100A6, S100A8, S100A9, S100P, S1PR1, SAA1, SACK1A, SACK1E, SALL2, SALL4, SAMD11, SAMD13, SAMD4A, SAMD9, SAMHD1, SARDH, SASH1, SAT1, SATB1, SAXO6, SBDS, SCAND1, SCARB2, SCD, SCEL, SCFD2, SCML1, SCN1A, SCN3B, SCN5A, SCPEP1, SCUBE1, SCUBE3, SCYL2, SDC4, SDF2L1, SDHAF3, SDK1, SEC11C, SECTM1, SEH1L, SEL1L, SELENBP1, SELENOP, SEMA3A, SEMA3B, SEMA3C, SEMA3E, SEMA4A, SEMA4B, SEMA6C, SEMA6D, SEMA7A, SERGEF, SERINC1, SERINC2, SERINC5, SERPINA5, SERPINB8, SERPINE1, SERPINF1, SERPING1, SERPINI1, SETBP1, SETD7, SEZ6L2, SFN, SFRP1, SGPP2, SH2B2, SH3BGRL2, SH3GL3, SH3RF1, SHANK3, SHLD1, SHOC2, SIPA1L2, SIPA1L3, SIRPB1, SKAP2, SKIC3, SKP2, SLC12A7, SLC12A8, SLC15A1, SLC16A14, SLC16A2, SLC16A8, SLC17A5, SLC17A7, SLC1A3, SLC1A4, SLC20A1, SLC22A17, SLC22A31, SLC25A13, SLC25A15, SLC25A20, SLC25A24, SLC25A42, SLC25A48, SLC25A53, SLC26A6, SLC2A10, SLC2A3, SLC30A2, SLC35B3, SLC35F3, SLC36A4, SLC37A1, SLC37A2, SLC38A1, SLC38A10, SLC38A2, SLC39A13, SLC39A14, SLC39A4, SLC40A1, SLC41A3, SLC43A1, SLC44A1, SLC4A11, SLC4A3, SLC52A1, SLC66A3, SLC67A1, SLC75A1, SLC7A1, SLC7A11, SLC7A2, SLC7A5, SLC7A7, SLC7A8, SLC9A9, SLCO1B3, SLCO2A1, SLCO4A1, SLFN5, SLIT3, SLPI, SLX1A, SMARCA2, SMIM1, SMOC2, SMOX, SMS, SMTNL2, SNAI1, SNAI2, SNRPC, SNRPE, SNRPF, SNX16, SNX29, SOBP, SOCS3, SOCS4, SORBS2, SORCS2, SORD, SORL1, SORT1, SOS1, SOST, SOWAHB, SOWAHC, SOX9, SP5, SP6, SPACA6, SPAG4, SPARC, SPATA17, SPATA6, SPATA6L, SPATS2L, SPDL1, SPIN1, SPINK6, SPINT1, SPMAP2, SPOCD1, SPOCK1, SPOPL, SPRED2, SPRY4, SREBF1, SREBF2, SRGAP1, SRGAP2B, SRGN, SRM, SRPX2, SRSF12, SSC5D, SSH1, SSUH2, SSX2IP, ST3GAL1, ST3GAL6, ST6GAL1, STAC, STARD4, STARD8, STARD9, STAT5A, STC1, STMN3, STOML2, STON1, STON2, STRA6, STRN, STXBP5, SUCLA2, SUCLG2, SUGT1, SULT2B1, SUMF1, SUMO3, SUSD2, SUSD3, SUSD5, SV2A, SVIL, SYBU, SYCE3, SYCP2, SYDE2, SYNPO, SYT1, SYT13, SYT8, SYTL3, TACSTD2, TAF9B, TAFA3, TAGLN, TANGO6, TAOK1, TAPBP, TARS3, TASOR2, TBC1D25, TBC1D2B, TBC1D32, TBC1D3L, TBC1D4, TBC1D5, TBC1D9, TBCB, TBL1XR1, TBX19, TCAF2, TCF12, TCF3, TCHH, TCHHL1, TCOF1, TEAD1, TEF, TET3, TEX15, TFAP4, TFPI, TFPI2, TFRC, TGFB1I1, TGFB2, TGFBI, TGFBR3, TGFBRAP1, TGM2, THBS1, THNSL2, THSD1, TIMCC, TIMM17A, TIMM50, TIMP1, TIMP2, TIMP3, TINCR, TJP3, TLCD4, TLK1, TLN2, TLNRD1, TLR1, TLR5, TM4SF1, TM9SF3, TMC4, TMCC3, TMEM117, TMEM126B, TMEM130, TMEM132A, TMEM150C, TMEM154, TMEM156, TMEM160, TMEM187, TMEM209, TMEM232, TMEM238, TMEM59, TMEM86A, TMEM8B, TMEM91, TMEM94, TMOD2, TMPO, TMPRSS2, TMPRSS3, TMPRSS6, TMSB10, TMSB15A, TMSB4X, TMT1A, TMTC3, TNC, TNFAIP2, TNFAIP3, TNFRSF10A, TNFRSF10C, TNFRSF10D, TNFRSF12A, TNFRSF1B, TNFRSF9, TNFSF10, TNIK, TNNC1, TNNT1, TNNT2, TNNT3, TNS1, TNS3, TNS4, TOM1, TOMM22, TOX2, TP63, TPBG, TPGS1, TPM1, TPM2, TPM4, TPRG1, TPRKB, TRAK1, TRIB1, TRIB3, TRIM2, TRIM36, TRIM45, TRIM47, TRIM54, TRIM66, TRIM69, TRIM8, TRIO, TRIP12, TRIQK, TRIR, TRMT1, TRMT6, TRMT61A, TRPM4, TRPV4, TSC22D3, TSPAN12, TSPAN19, TSPAN5, TSPYL2, TSR1, TSSK6, TTC3, TTLL1, TTLL12, TTPAL, TTYH3, TUBB3, TUBB4A, TUBD1, TUBGCP6, TUFT1, TWF1, TWIST2, TXN, TXNDC16, TXNIP, TYK2, UBA7, UBALD2, UBASH3B, UBE2L6, UBR4, UBR7, UBXN10, UBXN8, UGT1A6, UGT3A2, UHMK1, ULBP2, ULK1, UNC5B, UPF3B, UPK3B, UPP1, URB2, UROS, USH1C, USP13, USP36, USP37, USP45, UTP20, UTP25, UXS1, VANGL1, VARS1, VASH2, VAV3, VEGFA, VIM, VLDLR, VPS13C, VSTM4, VTCN1, WDR18, WDR36, WDR4, WDR43, WDR45, WDR74, WDR75, WDTC1, WFDC2, WFDC3, WHRN, WNT10A, WNT11, WNT4, WNT5A, WNT6, WNT7B, WSCD1, WWC1, XDH, XKRX, XRN1, YES1, YPEL3, YPEL5, ZBED2, ZBTB14, ZBTB2, ZBTB42, ZBTB7C, ZC3H12A, ZC3H15, ZCCHC12, ZDBF2, ZFP36, ZFP36L1, ZFP36L2, ZFYVE27, ZG16B, ZMAT1, ZMYND11, ZNF148, ZNF169, ZNF214, ZNF260, ZNF287, ZNF326, ZNF337, ZNF350, ZNF414, ZNF423, ZNF469, ZNF503, ZNF532, ZNF546, ZNF608, ZNF628, ZNF652, ZNF692, ZNF696, ZNF703, ZNF704, ZNF718, ZNF732, ZNF770, ZNF776, ZNRF3, ZSWIM4, ZSWIM5, ZYG11A

Column: Supplementary_Data6.xlsx-Patient_tumor_expression-Table_SV_Gene_expression_in_ESCC_patient_tissues; Supplementary_Data6.xlsx-Patient_tumor_expression-Unnamed_1
Caption: irradiation doses of 0, 2, 6, 12, 18, 24 and 30 Gy were conducted (**Table SI**)
Genes (421): ABTB3, ACIN1, ADAMTSL5, ADAP1, AFDN, AKR1C1, ALDH18A1, ALDH1L1, AMT, ANKHD1, ANKMY2, ANKRD10, ANKRD30BL, AP2B1, AP5Z1, APBB1, APBB2, AQP7, AREL1, ARHGAP24, ARHGAP40, ARID4B, ARL6IP4, ASB1, ATP2C1, ATP7A, BAZ2A, BAZ2B, BBS4, BBS9, BBX, BCHE, BCL2L11, BCLAF1, BMAL1, BOLA1, BYSL, C1QTNF6, C1orf174, C1orf35, CADM1, CADM4, CALD1, CAMSAP3, CAMTA2, CARD10, CARD11, CASP9, CBX2, CCAR1, CCDC14, CCDC148, CCDC18, CCDC25, CCDC66, CCL21, CD22, CDCA5, CDCA7, CDK11A, CENPH, CENPP, CEP44, CEP70, CFAP44, CHAMP1, CIBAR1, CLPB, CMTM4, CNEP1R1, CNGB1, CNKSR1, COG2, COL20A1, CSAG1, CSMD1, CTDP1, CUL4B, CWC25, CX3CL1, CYB561D1, CYP2R1, CYP4F11, DAXX, DBF4B, DCAF12, DCPH1, DDX23, DEF8, DEFA3, DHRS2, DIAPH3, DNAJC2, DPH5, DPH7, DRG2, DTNA, DUSP10, DYNC1I2, DYRK4, E2F6, EFNA3, EIF2B4, ELN, EPB41L3, EPS8L2, ERC1, FAM133B, FAM50B, FAM86B1, FANCC, FANCM, FBXO8, FCSK, FECH, FGFR1, FGFR4, FGFRL1, FMO2, FUOM, FZD10, FZD6, GABRA2, GAD1, GALNT14, GALT, GBE1, GDA, GEMIN2, GEMIN4, GGA3, GGT6, GID4, GIGYF2, GLI2, GOLGA8B, GORAB, GPAT3, GPATCH4, GPM6B, GPRC5C, GRAMD1C, GRB7, GRID2, GSTM2, GSTM4, HAUS4, HDAC9, HELZ2, HMBS, HOMER1, HP1BP3, HSP90B1, IGFBP3, IKBKG, IQCB1, IQCE, ITSN2, JMJD6, KANSL2, KBTBD2, KCNK10, KDF1, KLHDC4, KLK2, KRT75, LARP7, LDAH, LGI3, LMBR1, LMO7, LONRF1, LRP5, LRRC1, LRRC32, LRRC49, LST1, LUC7L3, LZTFL1, MAD2L1, MAGEA12, MAGEA3, MAGEA4, MAGEA6, MAPK10, MECOM, MECP2, MED20, MEF2C, MEGF11, METAP2, METTL22, METTL27, MFAP5, MLF1, MMP17, MND1, MOSMO, MPO, MPP3, MRPS9, MS4A4E, MTHFD1L, MTRF1, MYO6, NAA60, NAP1L1, NASP, NCAPH, NDRG1, NDRG4, NDUFAF5, NEBL, NEIL3, NELL2, NEMF, NEURL1B, NFATC1, NIPA1, NPIPB4, NPIPB5, NR4A1, NRXN1, NSD1, NTAQ1, NTRK2, NTRK3, NUDT16L1, NUP214, OAF, OPLAH, PAFAH2, PALB2, PCNX2, PDE2A, PDE8A, PDGFB, PDGFC, PDK2, PDLIM3, PER2, PGBD5, PHACTR2, PHC3, PHETA1, PIGN, PIK3R4, PLA2G15, PLAG1, PLAGL1, PLCXD3, PLEKHB1, PLEKHF1, PLEKHG4, PLS1, PNCK, PNISR, POLB, POMT2, PORCN, POT1, PPFIA4, PPIL3, PPM1M, PPP1R12A, PPP1R1C, PPP1R9A, PPP4R4, PRAME, PRIM2, PRIMA1, PRKCZ, PRSS21, PTMS, PTPN20, PTPRH, PUS1, QTRT1, RABL2A, RALGAPA1, RAP1GAP, RASA2, RBM28, RBM39, REV1, RFC3, RFX2, RIDA, RMI1, RNASE10, RNF185, ROR2, RPH3A, RPRD1A, RSAD1, RSRP1, SACS, SALL2, SAXO6, SDR39U1, SEC24B, SELENOO, SELENOS, SERGEF, SHANK2, SHQ1, SIDT2, SIRAL2, SIRT6, SIVA1, SLC15A2, SLC16A9, SLC25A14, SLC25A24, SLC29A1, SLC2A8, SLC33A2, SLC35F2, SLC36A1, SLC47A2, SLC4A11, SLC6A11, SLC6A8, SLCO1B3, SLTM, SMAD3, SMAD5, SMARCA2, SMARCAD1, SMN2, SNX7, SP100, SPATA7, SPATS2, SPOCD1, SPTLC1, SREBF1, SREK1, SRRM1, SRSF10, SRSF11, SS18, ST3GAL5, STAM2, STEAP3, STK31, STK33, STK36, STXBP5, STYK1, SUOX, TARS2, TBC1D25, TCEAL4, TCERG1, TCF25, TDP1, TEDC1, TGFB1I1, THAP1, THOC2, TIMM21, TIMM8A, TLE4, TMEM129, TMEM161A, TMEM187, TMEM218, TMEM267, TMEM67, TMEM94, TNNT2, TNS1, TOP6BL, TOR1A, TP53TG3D, TP63, TRIM3, TRIM6, TRMT11, TRMU, TSPAN15, TSPAN2, TTC3, TTC38, TTC39A, TTK, TXNRD2, TYK2, UBA7, UGT8, UMPS, UPF3A, USP3, UST, VCF2, VPS8, WDR27, WDR41, WHR1, WNK2, YTHDF3, ZDHHC11B, ZEB1, ZEB2, ZFAT, ZNF134, ZNF16, ZNF160, ZNF211, ZNF226, ZNF236, ZNF286A, ZNF302, ZNF317, ZNF516, ZNF594, ZNF672, ZNF707, ZNF736, ZNF75A
